Paper: PMC10276918
Source: Rummagene, which extracts columns of genes from supplementary tables. Genes are given as human symbols even where the study used another organism, and not in the table's order.

Column: 12885_2023_11042_MOESM1_ESM.xlsx-Supplementary_Table_3-Supplementary_Table_3_DEGs_between_DLAT-high_and_DLAT-low_groups
Caption: using the GeneMANIA database (Fig. 4B). It was observed that the CRGs, including PDHB, PDHA**1**  Additional file 1: Supplementary Table 1. Correlation between DLAT and other genes in pancreatic cancer. Supplementary Table 2. GSEA of DLAT co-expression network based on "HALLMARK" gene sets. Supplementary Table 3. DEGs between DLAT-high and DLAT-low groups. Supplementary Table 4. Univariate Cox regression analysis identified 427 prognostic DEGs between DLAT-high and DLAT-low groups. Supplementary Table 5. Clinical characteristics of 12 pancreatic cancer patients. Supplementary Table 6. Comparison of AUC values between DLAT-based model and other models
Genes (599): BPIFA2 PM20D1 STRC KRTAP5-10 PIP FBXW12 CRYGD BRICD5 TMEM91 CCER2 BECN2 RBPJL MYMX TTC21A WASHC1 GNRH1 PLK5 TTLL3 CCDC73 LTC4S ABHD17A ARHGAP11A ISX FBXL15 SQLE SCTR CDX2 AFM LINGO3 SLC5A10 TRPV1 APOA2 GRIK5 SLC6A16 MATN4 C8G ADM5 ZGLP1 SERPINC1 ATF7-NPFF CHEK1 SOX15 LHFPL3 PCDHA2 CPT1B GPR83 CD19 MBLAC1 LORICRIN PPAT TMEM121 DIPK1B CNTD1 ZNF367 REELD1 SULT1A2 ISYNA1 UBAP1L BRINP2 CITED1 PDZD4 BUB1B AMBP ZNF185 ATP2A3 RGS11 BANF2 SLC38A3 LYL1 SLC39A5 TNFRSF4 ENTHD1 OXER1 FGF23 ACVR1C PRRG1 GAMT FGF19 CA4 ULBP3 FBLL1 NIBAN3 RTBDN FGFR3 LRGUK SERPINA6 CD22 NPAS1 FAM229A TMEM160 CRACR2B CLSPN HOGA1 ACAP1 MROH9 LIPF PEBP4 TM4SF5 MCM4 RETN ZFPM1 FAM111B NPIPB11 OXT DPEP1 ZNF556 COL26A1 NRTN SGO2 BMP5 SLC22A17 CITED4 HBA2 KCNAB3 CCDC154 SMIM23 IDUA NT5E CDCP2 SLC29A4 PLAT GSG1 AKR1C1 CCDC180 ZDHHC19 SSR4 AZU1 CDK10 KIRREL2 IZUMO1R PAPPA LMTK1 CDK3 PAXX C12orf57 SNX22 PRKDC HRG PLCH2 RASGRP2 DLGAP5 CIMAP1D PALM3 NPPC PNMA5 ANKRD24 FOXD4L1 DUSP15 ORM1 FCER2 BSND JOSD2 TRIM54 INSYN2B COL27A1 RDH16 SHISA8 EFCAB8 KRT14 TPGS1 UGT2B4 CSAD CHML CIMAP1C ZNF414 FAM209A DRC3 TMCO2 CASKIN1 VENTX PILRB HID1 NOP53 COL28A1 MTG1 RAB24 SLC25A27 CHD5 CFAP410 UCN CCDC17 HSD17B3 KANK3 TTLL6 FGF17 EBF4 GNB3 FAM193B EPOR CD79B POU5F1 CIB3 SEMA5B NXPH4 PRAM1 ASPM NOXA1 ADAT3 GAL3ST3 ASPG ADRA1B PNPLA7 PIDD1 ITIH4 HPN ACMSD TTK IQCN COL11A2 DEPDC1B NXPE2 QTRT1 ACHE FAM222A SGMS2 MAST1 CAMK2B TEKT3 CEACAM16 PCSK1N TOGARAM2 C2CD4D CFAP46 FAM174C NPW TSPOAP1 ANLN YJEFN3 P2RX6 SERPINA1 GHRHR WNT9B RS1 SLC7A9 SPPL2B GIPR SPX TMEM86B UTF1 DEPDC1 NFKBID ZMYND15 TAT CTXN1 MROH5 HDAC9 PTGIS HDAC10 MYH7B NELL2 GPR162 MED16 SPMIP3 FGF22 PATE2 PLIN5 CCDC188 ACBD7 KCNN2 TMEM175 ALOX12B CYP2D6 CLEC4F C1QTNF12 DYNLT4 NCR3 POMK MEP1B TLE2 PCP2 TRPC7 ZFP57 CAPN3 GGTLC2 SLC16A11 SLC25A41 ENO3 PRR36 P2RX5 UBQLNL OLIG1 UGT1A6 ABHD2 HEXD ECHDC2 CFAP65 PRR22 ASPSCR1 BPIFB4 ZNF365 H1-7 KCNJ5 MYO15B GADD45G APCDD1L PRSS56 RHOXF1 LSM7 CXCL10 ST6GALNAC6 TEX22 SOX18 FOXI1 RSPH10B KIF12 ERCC6L TEX29 SMC2 MST1 PNMA3 TTYH1 SOCS1 SH2D5 JSRP1 FCRL2 CHRNA10 ANKRD18B IL11 CKAP2L CAMK2N2 LEFTY1 TMC8 AQP12A OLFM2 KIF20B FAM186A C10orf62 GPR150 CER1 ALB PAX7 RADIL GAST MRPL38 SH2D6 PCDHGB1 YJU2B ERAS SLC49A3 KLF15 CENPF AP1S3 CIMAP1B ENKD1 LRRC75B ASIC3 TCAP TMEM74B PNLDC1 ELANE MZF1 SOWAHC HPD AQP12B ARL6IP4 TRIM73 DIRAS1 RAMP1 CFD CSNK2A3 CRYGS OGDHL PRLR ZNF770 ETNPPL NEIL1 GFAP LRRC53 RGL3 CRYBB3 CATSPERB TPH1 NPEPL1 CYP24A1 MSANTD3-TMEFF1 SELENOO TERB1 MMP23B IZUMO1 ECT2 SAP25 SPACA4 EGFL8 WNT11 LYPLA1 PODXL MATK CPN1 CCDC183 CSAG1 DNASE1L2 ADAMTS10 ZNF280A SPINK2 TPRN TRIM74 SLC3A1 KNG1 MAGEA12 ATAD2 SAPCD1 DRD4 IL4 SPIB SULT1C2 AMHR2 LTB4R SHC2 LCT ATP5F1D BGLAP NTNG2 SLC22A9 PPY TTLL13 H2AC11 OTC SCGB1D2 KRT72 TREX2 C17orf78 VTN C2CD4A WNT4 LY6H HMMR D2HGDH LRP2 IZUMO4 GSDMC BCLAF1P2 ATP12A MCM10 CRTC1 REM2 JUND FBF1 QRICH2 MS4A15 MUC16 POMC KRT15 IGFN1 C6orf15 UGT1A1 CYP2C9 MSI1 MARCHF10 MASP1 RNF17 TP53I13 RASL10A TPSG1 CD37 SPACA3 GLTPD2 CDRT4 B4GALNT4 NPPA SMC4 B3GAT1 NCAPG SFRP5 KIF19 DLAT GATA5 PCSK4 GUCY2C SPATA2L CORT SCAND1 FBN3 TNFRSF13C ITIH1 STAP1 SLC25A29 GIP KCNG1 SEPTIN1 TTC9B CTRL NKX6-2 EXOC3L4 MUC21 ZNF358 ZNF497 NUDCD1 CMKLR2 ZDHHC11B CD109 C6orf58 ASMT LRRTM1 ATOH8 SAT2 FAM181B OLIG2 ASIC4 OSR1 CD79A WNK4 CBLN1 C20orf204 ARHGAP4 SCNN1D MBOAT2 TBC1D10C NLN MBD3 BORCS8-MEF2B FABP7 PEMT AGT G6PC1 PAPPA2 CEL FHIT ACCS GRIN2A OXR1 TEPSIN TCL1A AGXT ADORA1 ASGR1 AUNIP DDX21 ZNF114 C12orf71 TRPS1 LANCL3 FAM209B BHMT FGL1 FSTL5 SLC43A1 CALML3 PLEKHH3 KIF14 WDHD1 CATIP ASPH IGFALS NRG4 GGT1 BUB1 HCAR1 OBP2A DNAAF1 RGS20 KNL1 OCM ADAD2 S100A1 CLCNKA HJV ANKDD1B HAMP OBP2B MYRFL ZNF444 FITM1 HCST VWA5B2 FAM153A TAMALIN NKX6-3 CERS6 CCR10 VWCE REX1BD TOP2A CPNE9 RAB4B CIMIP2A PROK1 DDIAS ZNF837 CDK5RAP3 EMX1 AGER PCDH8 S1PR4 SLC16A1 MICALL2 ADH1A DPP7 LMNTD2 RNF186 CAPZA3 MAP4K1 EGFL7 KCNG2 C19orf81 SEMA3A PNMA6A COL9A2 SETSIP FAT2

Column: 12885_2023_11042_MOESM1_ESM.xlsx-Supplementary_Table_4-Supplementary_Table_4_Univariate_Cox_regression_analysis_identified_427_prognostic_DEGs_between_DLAT-high_and_DLAT-low_groups
Genes (333): ECT2 ZNF770 TMEM175 CHD5 CDRT4 B4GALNT4 FAM186A TRPS1 CLEC4F POMK REX1BD C19orf81 DYNLT4 PIDD1 NEIL1 ZNF497 TMEM74B CDK3 H2AC11 DRC3 PNMA3 C6orf15 KRT14 EBF4 NRTN NPPA CLSPN SGMS2 CHML CITED4 ITIH1 SPINK2 OGDHL CFAP65 CRYGS FBXL15 MST1 OXR1 KCNN2 SLC22A17 ATP5F1D TLE2 HCAR1 RGS11 SLC16A11 TSPOAP1 TRIM73 DEPDC1B ATP2A3 RAB4B CKAP2L TEPSIN NCAPG TMEM91 IL4 C12orf57 APCDD1L SLC16A1 KIF14 CASKIN1 TAT PLAT VENTX ERCC6L PNPLA7 RADIL HMMR COL28A1 RASL10A PRR22 LTC4S MARCHF10 HEXD TTLL3 CDK5RAP3 ULBP3 RAB24 LY6H BUB1 CERS6 NLN BRICD5 MCM10 PNMA6A CDK10 WDHD1 ZNF185 KRT15 FAM222A ENTHD1 GHRHR WNK4 PDZD4 HDAC10 CIMAP1C BUB1B TCAP UGT1A1 NUDCD1 FBN3 WNT4 DNAAF1 CENPF SQLE CIMIP2A SLC22A9 LTB4R LYPLA1 FOXD4L1 WNT9B ENO3 FBLL1 MROH5 SPATA2L VTN DIRAS1 SLC6A16 ACCS SHC2 HSD17B3 PCDHA2 ZDHHC11B MZF1 C8G SOWAHC TTC21A TRIM54 ARL6IP4 CCDC188 QTRT1 SLC29A4 ZNF837 MED16 REM2 MTG1 GPR162 MSI1 CHRNA10 ASPM SSR4 ASPSCR1 EGFL7 ABHD17A DEPDC1 CSAD SETSIP FAM193B PILRB FGF17 CYP24A1 ASIC4 ZNF444 REELD1 LSM7 TRPC7 LYL1 DIPK1B BRINP2 TERB1 UBAP1L FAM181B BGLAP AGER ASPH NFKBID CORT TOGARAM2 CCDC154 EGFL8 DDIAS ASGR1 SMC4 CEACAM16 PCP2 FBF1 C6orf58 ZNF414 KNL1 EPOR CPNE9 DPP7 OXER1 CRTC1 KIF12 ADM5 CCDC183 GPR83 CXCL10 ATOH8 SCNN1D PAPPA CATIP TTK ANKRD24 CCDC180 ZNF367 TPGS1 ZNF280A DUSP15 ARHGAP11A TNFRSF4 JUND CYP2D6 TMEM86B ST6GALNAC6 KCNAB3 QRICH2 TTLL6 LANCL3 DLAT NELL2 ASIC3 KANK3 CAMK2B AUNIP ZNF114 TP53I13 ADAD2 COL26A1 SHISA8 ZNF358 NOP53 ADH1A TTC9B PAX7 ANKRD18B SLC25A27 PPAT UGT1A6 YJU2B B3GAT1 GPR150 MBLAC1 SCAND1 FGF22 HID1 PCSK1N TOP2A MYO15B MBOAT2 KCNG2 SLC25A29 ISYNA1 GIPR RHOXF1 CMKLR2 TEX22 YJEFN3 DNASE1L2 GLTPD2 VWA5B2 KIF20B DLGAP5 TAMALIN FGF23 CCER2 ATAD2 AP1S3 SPMIP3 IZUMO4 ECHDC2 OCM NPEPL1 MCM4 C12orf71 SEPTIN1 MROH9 FAM209B CCR10 WASHC1 GADD45G TPH1 P2RX6 IQCN ACAP1 SAT2 MUC21 GNB3 MUC16 LMTK1 PODXL IL11 SPPL2B TMEM121 SLC25A41 POU5F1 CPT1B ERAS RTBDN MAST1 POMC C20orf204 ASMT LRRC53 PTGIS FAM111B LINGO3 ADAT3 KIF19 SOX18 WNT11 PEMT PRLR AFM FAM229A NT5E CAPN3 SNX22 SGO2 TRPV1 GSDMC CFAP410 PAXX ABHD2 CHEK1 GRIK5 MBD3 INSYN2B PRRG1 SELENOO EFCAB8 DDX21 AGT CNTD1 CD109 ZGLP1 MRPL38 NPW PRKDC ANLN CFD SPACA3 BPIFB4
